Paper: PMC9712088
Source: Rummagene, which extracts columns of genes from supplementary tables. Genes are given as human symbols even where the study used another organism, and not in the table's order.

Column: 41586_2022_5492_MOESM2_ESM.xlsx-Suppl_Table4-Unnamed_7
Caption: Supplementary Tables 1–56
Genes (45): PLSCR5, ABO, SH2B3, PTPN11, COL4A2, PRDM16, RPRML, FURIN, MTMR4, FGF5, ZFHX3, NBEAL1, PTCH1, SLC22A7, PMF1, ANKRD33, ILF3, TLNRD1, PDE3A, GRK5, LAMC1, ATP2B1, EVX1, F11, PRRX1, FIGN, FOXF2, LRCH1, CENPQ, LDLR, WNT2B, BNC2, DEFB1, SWAP70, CASZ1, HDAC9, PITX2, TAP1, ZCCHC14, CDK6, SH3PXD2A, PROCR, COBL, HOXC4, EBF2

Column: 41586_2022_5492_MOESM2_ESM.xlsx-Suppl_Table4-Supplementary_Table_4B_Genome-wide_significant_loci_in_different_analyses; 41586_2022_5492_MOESM2_ESM.xlsx-Suppl_Table4-Supplementary_Table_4C_Genome-wide_significant_loci_for_different_stroke_phenotypes
Caption: Supplementary Tables 1–56
Genes (55): THAP5, FOXF2, FGF5, KCNK3, FGA, PMF1, NOS3, LPA, PRDM16, ZFHX3, DEFB1, FURIN, LAMC1, WNT2B, LDLR, COBL, ANKRD33, CENPQ, PTPN11, FIGN, EVX1, PIK3CG, HOXC4, BNC2, ZCCHC14, PITX2, SH2B3, TAP1, PTCH1, SWAP70, PLSCR5, TLNRD1, MTMR4, PDE3A, HTRA1, PRRX1, GRK5, COL4A2, F11, CDK6, LRCH1, ATP2B1, CASZ1, HDAC9, MMP12, ABO, SH3PXD2A, ILF3, NBEAL1, THADA, PROCR, SLC22A7, EBF2, RPRML, LSP1

Column: 41586_2022_5492_MOESM2_ESM.xlsx-Suppl_Table6-Supplementary_Table_6_Gene-wide_significant_associations_with_stroke_all_types_and_subtypes_in_VEGAS_and_MAGMA_gene-based_tests; 41586_2022_5492_MOESM2_ESM.xlsx-Suppl_Table6-Unnamed_3
Caption: Supplementary Tables 1–56
Genes (88): SH2B3, TWIST1, GSS, PMF1, HECTD4, RPRML, PITX2, CCDC63, CRIP3, KLKB1, SLC25A44, USP38, TRAFD1, CDK6, SYNPO2L, ZFHX3, HSF5, LRCH1, MTMR4, SLC22A7, PRDM16, LDLR, PLRG1, FGF5, SLC44A2, MAMSTR, AGAP5, PAQR6, BRAP, MMP12, KCNK3, SEPTIN4, WDR12, SH3PXD2A, ACAD10, CD96, MYH7B, WNT2B, RALGAPA1, MMUT, SEC24C, SEMA4A, NBEAL1, HOXC4, EDEM2, CENPQ, STN1, GLYATL3, NAA25, CARF, FGB, COL4A1, FGG, FGA, TRPC4AP, HNRNPA0, HOXC5, NEURL1, PROCR, ATXN2, CHCHD1, ICA1L, PTPN11, PPM1H, MYL2, MPO, SMARCA4, HTRA1, ZNF318, TMEM116, CUX2, BGLAP, F11, RNF43, FURIN, MAPKAPK5, ARMS2, ALDH2, USP34, ERP29, MMP3, PHETA1, HOXB3, FOXQ1, ABO, PMF1-BGLAP, ATP2B1, RPL6

Column: 41586_2022_5492_MOESM2_ESM.xlsx-Suppl_Table7-Unnamed_3
Caption: Supplementary Tables 1–56
Genes (11): RALGAPA1, CHCHD1, CD96, MAMSTR, USP34, SYNPO2L, HNRNPA0, USP38, PPM1H, SEC24C, AGAP5

Column: 41586_2022_5492_MOESM2_ESM.xlsx-Suppl_Table9-Supplementary_Table_9_Genome-wide_significant_risk_loci_for_large_artery_stroke_in_a_multitrait_analysis_with_coronary_artery_disease
Caption: Supplementary Tables 1–56
Genes (14): FURIN, SH2B3, ABO, LIPA, FGD5, THADA, FLT1, LPA, MMP12, JCAD, IL6R, HDAC9, FN1, SWAP70

Column: 41586_2022_5492_MOESM2_ESM.xlsx-Suppl_Table15-Unnamed_1
Caption: Supplementary Tables 1–56
Genes (37): FGA, CENPQ, PRDM16, PTCH1, ABO, TAP1, ZCCHC14, FGF5, NBEAL1, COL4A2, KCNK3, FURIN, GRK5, BNC2, PTPN11, LDLR, F11, CASZ1, FOXF2, HDAC9, HTRA1, SH3PXD2A, SH2B3, PMF1, PDE3A, ATP2B1, MTMR4, COBL, PIK3CG, PROCR, MMP12, LRCH1, NOS3, PRRX1, PITX2, CDK6, ZFHX3

Column: 41586_2022_5492_MOESM2_ESM.xlsx-Suppl_Table16-Unnamed_10
Caption: Supplementary Tables 1–56
Genes (84): FBN2, CDK6, FLT1, THADA, FGF5, JCAD, KCNK3, PRRX1, TMEM41B, DYM, NOS3, DRC3, PMF1, F11, COL4A2, LRCH1, COBL, THAP5, PIK3CG, NOA1, ANKRD33, GRK5, HOXC4, LAMC1, PDE3A, SH3PXD2A, NBEAL1, LIPA, MTMR4, ILF3, FURIN, EVX1, ABO, PTCH1, FGD5, CENPQ, WNT2B, CDH13, ATP2B1, PLSCR5, SWAP70, DAZL, SHOC1, FOXF2, FIGN, LDLR, TLNRD1, RBM20, ATP1B1, LSP1, FN1, USP34, MMP12, TAP1, PTPN11, HTRA1, PITX2, ZCCHC14, CASZ1, LPA, TSPAN19, IL6R, PRDM16, EBF2, OVOL1, INPP5B, SLC22A7, PROCR, DEFB1, FGA, EDNRA, BNC2, RMC1, RPRML, ARHGAP26, HHIPL1, POLR2A, NCOR2, ZFHX3, PTK2, SH2B3, PCDH18, HDAC9, TRIM36

Column: 41586_2022_5492_MOESM2_ESM.xlsx-Suppl_Table_17-Unnamed_1
Caption: Supplementary Tables 1–56
Genes (28): PRRX1, SH3PXD2A, LRCH1, CDK6, MTMR4, GRK5, MMP12, FURIN, NOS3, ZCCHC14, HTRA1, ZFHX3, PROCR, FGG, NBEAL1, ABO, FOXF2, THADA, PIK3CG, PITX2, SH2B3, PRDM16, CENPQ, COL4A2, PTPN11, PMF1, F11, CASZ1

Column: 41586_2022_5492_MOESM2_ESM.xlsx-Suppl_Table_18-Unnamed_1
Caption: Supplementary Tables 1–56
Genes (9): WNT2B, COL4A2, PDE3A, SH2B3, FGF5, SH3PXD2A, KCNK3, ATP2B1, PITX2

Column: 41586_2022_5492_MOESM2_ESM.xlsx-Suppl_Table_19-Unnamed_1
Caption: Supplementary Tables 1–56
Genes (35): LRCH1, PROCR, F11, WNT2B, CASZ1, COL4A1, ZFHX3, HTRA1, GRK5, NBEAL1, NTMT2, FOXF2, PMF1, THADA, PRDM16, KCNK3, ATP2B1, PTPN11, FURIN, PRRX1, NOS3, ZCCHC14, CDK6, COL4A2, SH2B3, PIK3CG, SH3PXD2A, PDE3A, MTMR4, CENPQ, MMP12, FGF5, ABO, PITX2, FGG

Column: 41586_2022_5492_MOESM2_ESM.xlsx-Suppl_Table_27-Unnamed_2
Caption: Supplementary Tables 1–56
Genes (20): MYOZ1, HTRA1, FURIN, NBEAL1, CRIP3, RUBCNL, TPRG1L, ABO, CDH13, FAM117B, PMF1, SLC25A44, SEPTIN4, ZFP36L2, SH3PXD2A, ICA1L, CENPQ, CCDC71L, RAB25, SLK

Column: 41586_2022_5492_MOESM2_ESM.xlsx-Suppl_Table_30-Unnamed_1
Caption: Supplementary Tables 1–56
Genes (7): ALDH2, ICA1L, PEX6, HSD17B12, VPS36, PTPN11, TOM1L2

Column: 41586_2022_5492_MOESM2_ESM.xlsx-Suppl_Table_34-Supplementary_Table_34_Drugs_targeting_genes_that_are_causally_associated_with_stroke_risk_significant_MR_and_colocalization_analyses
Caption: Supplementary Tables 1–56
Genes (6): F11, LAMC2, KLKB1, VCAM1, PROC, GP1BA

Column: 41586_2022_5492_MOESM2_ESM.xlsx-Suppl_Table_38-Unnamed_7
Caption: Supplementary Tables 1–56
Genes (55): ABO, MTMR4, TLNRD1, TAP1, MMP12, EVX1, PROCR, BNC2, CENPQ, LAMC1, PRRX1, PMF1, KCNK3, LSP1, HOXC4, WNT2B, PITX2, FOXF2, ANKRD33, THAP5, CASZ1, PDE3A, TBX3, ATP2B1, COBL, LPA, ZFHX3, LDLR, SWAP70, PIK3CG, FIGN, F11, EBF2, SLC44A2, NBEAL1, NOS3, FGF5, PTCH1, SH3PXD2A, GRK5, PLSCR5, COL4A2, SLC22A7, CDK6, SH2B3, RPRML, FGA, FURIN, PRDM16, THADA, PTPN11, LRCH1, HDAC9, DEFB1, HTRA1

Column: 41586_2022_5492_MOESM2_ESM.xlsx-Suppl_Table_38-Unnamed_8
Caption: Supplementary Tables 1–56
Genes (25): ZFP36L2, SEPTIN4, MMUT, SLC25A44, ALDH2, CCDC71L, TSPOAP1, RUBCNL, TPRG1L, RAB25, FGG, WDR12, VEGFA, LAMC2, CARF, FOXC1, FAM117B, ICA1L, COL4A1, MYH7B, TWIST1, STN1, CRIP3, BGLAP, SLK

Column: 41586_2022_5492_MOESM2_ESM.xlsx-Suppl_Table_55-Unnamed_2
Caption: Supplementary Tables 1–56
Genes (55): CASZ1, ATP2B1, HTRA1, PROCR, SH2B3, FGF5, COBL, TAP1, GRK5, FIGN, MMP12, NOS3, EVX1, SWAP70, MTMR4, RPRML, HDAC9, DEFB1, F11, FGG, THADA, TLNRD1, FURIN, WNT2B, LRCH1, LAMC1, BNC2, EBF2, COL4A2, ZCCHC14, ZFHX3, FOXF2, HOXC4, PRRX1, PIK3CG, SLC22A7, KCNK3, THAP5, CDK6, PMF1, CENPQ, PLSCR5, PTCH1, ANKRD33, PDE3A, NBEAL1, PRDM16, ABO, LDLR, LPA, SLC44A2, LSP1, PTPN11, PITX2, SH3PXD2A
